Paper: PMC9885574
Gene lists read by software from the paper's tables and supplementary files (Rummagene). Names were converted to human gene symbols, whatever the organism studied; row order is not kept.

Column: 10020_2023_Article_600.nxml--Gene_s
Caption: smoking, obesity, alcohol abuse and diabetes; a hereditary component has been identified in approximately **1**  Syndromes and respective gene(s) associated with pancreatic cancerBRCA1, BRCA2, PALB2CDKN2AMLH1,MSH2, MSH6, PMS2, EPCAMSTK11PRSS1, SPINK1, CFTRAPCTP53ATMFANCC, FANCG
Genes (5): APC ATM CDKN2A STK11 TP53

Column: 10020_2023_600_MOESM1_ESM.xlsx-s1-TABLE_S1_Complete_list_of_the_identified_germline_variants
Caption: As reported in Fig. **1**  Additional file 1: Table S1. Complete list of the identified germline variants. Table S2. Association between variants prevalence and clinical variable within each group of subjects. Table S3. Associations between the presence of germline mutations and pancreatic cancer. Table S4. Association between the presence of BRCA2 mutation and clinical variables. Table S5. Association between the presence of BRCA2 mutation and tumor features and therapies in pancreatic cancer
Genes (19): APC ATM BRCA1 BRCA2 CDKN2A CFTR CHEK2 ERBB2 FANCC FANCG MLH1 MSH3 MSH6 MUTYH PMS2 POLD1 POLE RNF43 TP53

Column: 10020_2023_600_MOESM1_ESM.xlsx-s3-TABLE_S3_Associations_between_the_presence_of_germline_mutations_and_pancrearic_cancer
Genes (21): APC ATM BRCA1 BRCA2 CDKN2A CFTR CHEK2 EPCAM ERBB2 FANCC FANCG MLH1 MSH3 MSH6 MUTYH PMS2 POLD1 POLE RNF43 STK11 TP53
